Gene lists read by software from the paper's tables and supplementary files (Rummagene). Names were converted to human gene symbols, whatever the organism studied; row order is not kept.

Genes (1968): AASDHPPT ABAT ABCA12 ABHD14B ABHD15 ABHD2 ABHD5 ABI1 ACAA1 ACADL ACBD3 ACE2 ACER2 ACSL4 ACSL6 ACTBL2 ACTG2 ACVR1 ACVR2A ADAM10 ADAM19 ADAM22 ADAM23 ADAM28 ADAMTS18 ADAMTS5 ADAMTS6 ADAT2 ADCY9 ADD2 ADH1B ADIPOR2 ADNP AFF2 AFF3 AFF4 AGGF1 AGL AGMO AGPAT4 AGPAT5 AGPS AHI1 AIDA AIMP1 AKAP11 AKAP6 AKR1C2 AKR1D1 AKR7A2 ALDH16A1 ALDH1B1 ALDH6A1 ALDH7A1 ALG10 ALG10B ALG2 AMMECR1 AMZ1 ANAPC1 ANAPC16 ANGEL2 ANGPT2 ANGPTL2 ANK1 ANK2 ANKDD1B ANKEF1 ANKFY1 ANKH ANKRD22 ANKRD26 ANKRD28 ANKRD33 ANKRD34B ANKRD34C ANKRD46 ANKRD50 ANKS1A ANKS3 ANO3 ANO4 ANO5 ANTXR1 ANTXR2 ANXA11 ANXA8 ANXA8L1 AOX1 AP1G1 AP3B1 AP3D1 APEX2 APH1B APLF APOBEC3C APOBEC3F APPBP2 AQP1 AQP7 AR ARCN1 ARF1 ARFIP1 ARHGAP15 ARHGAP24 ARHGAP29 ARHGAP42 ARHGEF26 ARHGEF38 ARHGEF6 ARID3A ARIH1 ARIH2 ARK2C ARL17A ARL4C ARL5A ARL5B ARLN ARNT2 ARPC5 ARSB ARSD ARSG ARSJ ASB7 ASCL2 ASRGL1 ATE1 ATF1 ATF2 ATF3 ATF6 ATG10 ATG12 ATG14 ATOSA ATP11A ATP13A3 ATP1B1 ATP2B1 ATP2B2 ATP2B3 ATP6V0D2 ATP8A2 ATP9A ATRN ATRX ATXN1L ATXN7L3 AUTS2 AVL9 AXIN2 AZI2 AZIN1 B3GALNT1 B3GAT2 BACE1 BACE2 BACH1 BACH2 BAHD1 BCL2 BCL2L15 BCL2L2 BCL9 BEGAIN BEND3 BEND4 BHLHE41 BICC1 BID BIRC3 BKGD BLTP3A BMP2 BMP5 BMP7 BMPR2 BRCA1 BRCC3 BRI3BP BROX BRPF1 BRWD1 BRWD3 BTBD7 BTC BTLA BTN1A1 BTN2A2 BTNL9 C10orf90 C1D C1QL3 C1orf141 C1orf162 C1orf226 C1orf52 C22orf42 C2orf15 C2orf68 C2orf69 C2orf72 C3orf18 C4orf33 C5orf22 C5orf24 C8A C9 CA2 CACNA1D CADM1 CADM2 CADM4 CAGE1 CALB1 CALCOCO2 CALCRL CALHM2 CALN1 CAMK2N1 CAND1 CAP2 CAPZA1 CASD1 CAV1 CBL CBX2 CBX3 CBX5 CBX6 CCDC125 CCDC170 CCDC178 CCDC68 CCDC71L CCDC80 CCDC82 CCDC88A CCER1 CCNG2 CCNJ CCNT2 CCR9 CCSAP CD109 CD160 CD22 CD36 CD44 CD83 CDC25A CDC42EP3 CDC73 CDCA4 CDH11 CDH13 CDH19 CDH2 CDH5 CDH6 CDKN2AIP CDO1 CDRT4 CDS1 CDS2 CELF2 CELF3 CENPH CENPO CEP104 CEP128 CEP170 CEP350 CEP41 CEP68 CEP78 CEP89 CERS5 CES3 CFHR5 CFTR CGRRF1 CHAC1 CHD7 CHIC1 CHKA CHML CHN1 CHRFAM7A CHRM1 CHRNA7 CHRNB2 CHRNB4 CHST10 CHST11 CHST4 CHST9 CHTF8 CISD1 CKS2 CLASP1 CLCC1 CLCN4 CLEC1A CLEC4C CLEC4M CLEC5A CLIC5 CLIP2 CLOCK CLPX CLSTN2 CLVS1 CMC1 CMTM6 CNDP2 CNGB3 CNNM2 CNOT2 CNOT4 CNOT6 COA5 COG6 COL15A1 COL4A3 COL6A6 COLEC10 COPS8 COX16 COX20 CPLX2 CPM CPSF2 CRADD CRCP CREB3L2 CREB5 CREBL2 CREBRF CREBZF CRIM1 CRIPT CRTAP CSGALNACT1 CSGALNACT2 CSNK1G1 CSRNP3 CTC1 CTNND2 CTXN3 CUL3 CUX2 CXCL13 CYB5B CYCS CYLD CYP19A1 CYP24A1 CYP2C18 CYP4F2 CYP4F3 CYSTM1 DAAM1 DAB1 DACH1 DARS2 DAZ1 DCAF12 DCAF17 DCAF4L1 DCLK1 DCP2 DCUN1D1 DCX DDHD2 DDI1 DDI2 DDRGK1 DDX20 DDX3X DDX42 DDX52 DENND1C DENND2D DENND4A DENR DERA DGCR2 DHTKD1 DHX33 DHX36 DIO2 DIP2A DIP2B DKC1 DLG1 DLG3 DLGAP1 DLX4 DMBT1 DMRT2 DNAH3 DNAJB14 DNAJB4 DNAJC12 DNAJC15 DNM3 DNMBP DOCK1 DOCK5 DPH1 DPY19L3 DPYSL3 DR1 DRAM1 DRC11 DRP2 DSCC1 DSEL DSTYK DTL DTNA DUS4L DUSP14 DUSP18 DUSP3 DUSP9 DYNC1I1 DYNLL1 DYRK1A DYRK2 E2F8 EAF1 EARS2 EBF1 EDA EDAR EDN1 EEA1 EEIG2 EFCAB13 EFHB EFHC2 EGLN1 EHD3 EHHADH EID1 EIF1 EIF1AX EIF2AK2 EIF2AK3 EIF3F EIF4A1 EIF4E3 EIF4G2 EIF5A2 ELAVL3 ELF5 ELK1 ELK4 ELMOD2 ELN ELOVL6 EMB EMC2 EMC3 EML5 EMP1 ENDOV ENOX2 ENPEP ENPP4 ENTPD7 EPAS1 EPC2 EPHA4 EPHA7 EPM2A EPN1 EPOR EPS15 EPYC ERBB4 ERCC4 EREG ERI3 ERLIN2 ERP44 ESM1 ESRRG ESYT3 ETF1 ETS1 ETV3 EXOC6 EXOC6B EXOC8 EXOSC6 EXOSC9 EXT1 EYA1 EYA3 F3 F7 F8 F8A1 F8A2 F8A3 FAF2 FAIM2 FAM111B FAM133A FAM135B FAM13A FAM13B FAM149B1 FAM151B FAM167A FAM168B FAM171B FAM177A1 FAM199X FAM204A FAM20B FAM53C FAM78A FAM8A1 FANCF FAR1 FAXC FBXL20 FBXL3 FBXO28 FBXO3 FBXO32 FBXO33 FBXO40 FBXO41 FBXW8 FCHSD2 FCRL1 FCRL2 FCRL4 FDX1 FECH FEM1A FEM1B FER FERMT2 FGD3 FGD6 FGF14 FGF2 FGF23 FGF5 FGF7 FGFR1 FGL2 FHL2 FHL5 FIGN FKBP1A FKBP4 FKBP5 FKBP7 FKTN FLG2 FLI1 FLT1 FMN1 FNIP2 FOXA2 FOXD4L3 FOXD4L6 FOXJ2 FOXL1 FOXN3 FOXRED1 FRK FRMD3 FRMD6 FRS2 FSTL1 FSTL5 FTO FUT9 FYCO1 FZD5 FZD7 G2E3 G3BP1 GAB1 GABRB3 GABRQ GALNT15 GAS1 GAS7 GBP4 GBP6 GCFC2 GCLC GCLM GCSAML GDAP1 GDAP2 GDE1 GDF10 GDF11 GDF2 GDI2 GFRA2 GIGYF2 GIMAP8 GJA5 GKAP1 GLE1 GLIPR1 GLIPR1L1 GLIS3 GLP2R GLRB GLS2 GMCL1 GMFB GMNC GMPS GNA13 GNAL GNAO1 GNAQ GNRHR GOLGA1 GOLGA6L9 GOLIM4 GOLPH3L GOLT1B GPD1L GPLD1 GPM6B GPR12 GPR137C GPR139 GPR157 GPR161 GPR180 GPR26 GPR65 GPR85 GPRASP3 GRAMD1C GREM1 GRHL1 GRHL2 GRIA1 GRIA4 GRID1 GRID2 GRIN2A GRIN2B GRK5 GRK7 GRM1 GRPEL1 GSG1L GSK3B GSTM3 GSX1 GTF2H5 GTF2I GTPBP8 GUCY1A1 GYG2 GYS2 HAL HAPLN1 HAUS6 HBS1L HCCS HCN3 HDHD2 HECTD2 HECW2 HELLS HEPACAM HEPH HERC3 HHAT HHIP HHLA2 HIPK1 HJURP HK2 HLF HMG20A HMGB1 HMGB3 HNRNPA1 HNRNPA3 HOPX HOXB5 HOXC10 HOXD13 HRNR HS2ST1 HS3ST1 HS3ST3B1 HSBP1 HSDL1 HSPA12A HSPA9 HTR5A HTR7 HUS1 HYAL2 HYCC1 HYCC2 IARS2 ICA1L IDS IFFO2 IFIT5 IGF1R IGF2BP1 IKZF3 IKZF5 IL17RD IL20RA IL7 INIP INO80D INPP4B INSIG1 INSIG2 IP6K1 IPO5 IPO9 IQCK IRAK2 IRAK3 IRGQ IRS1 ISCA1 ISCA2 ISX ITCH ITGA1 ITGA5 ITGAV ITGB1BP1 ITGB3 ITGB6 ITGB8 ITIH6 ITPR1 ITSN1 IYD JAM2 JARID2 JMJD6 KANSL1L KANSL3 KAT2B KAZN KBTBD4 KCNA1 KCNA6 KCNAB1 KCNB1 KCNH8 KCNJ5 KCNK10 KCNQ3 KCNS3 KCTD1 KCTD14 KCTD7 KDM2A KDM5A KIAA0040 KIAA0513 KIAA0825 KIAA1217 KIAA1671 KIF11 KIF15 KIF1C KIF3A KIF6 KIT KLC1 KLF12 KLF3 KLF8 KLHDC10 KLHDC7B KLHL14 KLHL15 KLHL6 KLHL9 KLRC4 KMO KPNA4 KPNA5 KPNA6 KPNB1 KRR1 KRT20 KRT74 KRTAP19-1 KSR2 KTI12 LAMC3 LAMP2 LAMP3 LATS2 LAX1 LBH LCOR LDB2 LEF1 LEP LGR4 LHFPL2 LHFPL3 LHX6 LIFR LIG4 LILRA1 LIMS1 LIN54 LIN7A LIPA LIPG LIX1 LMBRD2 LMF1 LMNB2 LMO2 LNPEP LONP2 LONRF2 LPCAT1 LPGAT1 LPIN2 LPP LRFN5 LRIG1 LRP2BP LRP6 LRPAP1 LRRC15 LRRC8C LRRN1 LSS LTAP1 LUC7L2 LUM LUZP2 LYAR LYPD1 LYRM2 LYSMD3 LZTFL1 LZTR1 MACROD2 MAEA MAFK MAGEA1 MAGEA12 MAGEA2 MAGEA2B MAGEA3 MAGEA6 MAGI2 MALSU1 MALT1 MAML2 MAN1A1 MAN1A2 MAN2A2 MAP1B MAP3K1 MAP3K13 MAP3K2 MAP3K9 MAP9 MAPDA MAPK1 MAPK14 MAPK4 MAPK7 MARCKS MATCAP2 MATN2 MBNL2 MBNL3 MBOAT2 MC2R MCCC2 MCMDC2 MCTP1 MDGA1 MED22 MED4 MED9 MEF2C MEIS1 MEIS2 METAP1 METAP1D METAP2 METTL21A METTL25 METTL3 MEX3C MFAP1 MFN1 MGA MGARP MGAT4A MGAT5 MGME1 MIB1 MICALL1 MIER1 MIER3 MINPP1 MIS18A MITF MLANA MLEC MLLT3 MMD2 MMP16 MMP8 MMS22L MND1 MOB1B MOB3A MOB3B MOB4 MORF4L1 MPEG1 MPP4 MPZ MRPL19 MRPS14 MRPS18C MSH3 MSI2 MSN MSR1 MSRB1 MSTN MTCL3 MTF1 MTHFD2 MTMR3 MTMR9 MTNAP1 MTOR MTPAP MTPN MTR MUC4 MXI1 MYEOV MYH11 MYL2 MYO16 MYO3B MYO5B MYOCD N4BP1 N4BP3 NAALAD2 NAALADL2 NACC2 NAMPT NANP NAP1L1 NAPEPLD NARS2 NAT2 NAT8 NAV1 NBEAL1 NCALD NCAM1 NCAM2 NCAPG2 NCAPH NCKAP1 NCOA7 NDC80 NDFIP1 NDFIP2 NDUFA10 NDUFA5 NECAB1 NECAB2 NEGR1 NEK5 NEK7 NEO1 NF1 NF2 NFAT5 NFE2L3 NFIA NFIB NFYA NHLH2 NHLRC2 NHSL3 NID1 NIPAL1 NIPAL2 NIPBL NKAIN3 NKD1 NKX3-1 NLGN1 NLN NLRP9 NME6 NNMT NOL6 NOL9 NOS1AP NOTCH2 NOXRED1 NPAT NPFFR1 NPR3 NPY2R NR2F2 NR5A2 NRG4 NRK NRM NRP2 NRXN1 NSL1 NT5C2 NT5DC1 NT5E NTN4 NTRK2 NUCKS1 NUDT21 NUDT4 NUP153 NUP160 NUP50 NUS1 NXPE3 OAS3 OCRL ODF2L OGN OLFML2B OMD ONECUT1 ONECUT2 OPA3 OPALIN OPCML OPHN1 OPRM1 ORC4 OSBPL3 OSBPL6 OTUD3 OTUD7A OXNAD1 P2RY13 PA2G4 PADI2 PAFAH1B2 PAICS PAIP2B PANX1 PAPOLG PAPPA2 PAQR3 PAQR5 PARK7 PARM1 PARP11 PARP14 PARVA PAWR PAX5 PAX8 PBX1 PBX3 PCBP1 PCBP2 PCDH17 PCDH19 PCDH9 PCDHA1 PCDHA10 PCDHA11 PCDHA12 PCDHA13 PCDHA2 PCDHA3 PCDHA4 PCDHA5 PCDHA6 PCDHA7 PCDHA8 PCDHA9 PCDHAC1 PCDHAC2 PCDHB11 PCDHB5 PCDHB7 PCK1 PCMTD1 PCSK5 PCSK6 PCTP PCYT1A PDAP1 PDCD6IP PDE1A PDE1C PDE2A PDE4D PDE8B PDGFC PDGFD PDGFRA PDGFRB PDP2 PDPK1 PEAK1 PEG3 PELI2 PERP PGAP1 PGM2L1 PGM5 PGPEP1 PGR PHC3 PHF13 PHF23 PHF6 PHF8 PHLDA1 PHLPP2 PHYHIPL PI15 PI4K2B PIAS2 PIGK PIGM PIGN PIK3AP1 PIK3C2A PIK3CA PIM1 PIP4K2A PIP5K1B PITPNC1 PITPNM1 PKDCC PKHD1L1 PKIA PKIG PKN2 PLA2G12A PLA2G4E PLAG1 PLAGL2 PLAT PLCB1 PLCB4 PLCXD1 PLCXD3 PLD1 PLEKHA3 PLEKHB2 PLEKHG2 PLEKHG7 PLEKHM2 PLEKHO2 PLXDC1 PML PMP2 POC1A POFUT4 POGLUT1 POLA1 POLH POLR1A POLR1B POLR2M POLR3A POLR3B POLR3E POMT1 POSTN POTEG POTEM POU2AF1 POU2F3 POU3F3 POU4F1 PPARA PPARGC1B PPAT PPEF2 PPM1E PPM1L PPP1R11 PPP1R12B PPP1R16B PPP1R3C PPP1R3E PPP1R3F PPP2CB PPP2R2B PPP2R3A PPTC7 PRELID2 PRELP PREP PREX2 PRICKLE2 PRKAA2 PRKACA PRKACB PRKAR1A PRKCE PRKCQ PRKG1 PRKX PRL PRLR PRMT7 PRND PROM1 PRPF18 PRR11 PRRG1 PRRG4 PSD3 PSEN1 PSIP1 PSMA5 PSMC4 PSMC6 PSMF1 PSORS1C2 PTAR1 PTCD3 PTCH1 PTER PTGER3 PTH PTPN1 PTPN11 PTPN4 PTPRA PTPRB PTPRD PTPRT PURB PXK PXN PYGO1 PYROXD1 QKI QRSL1 QSOX1 QTMAN RAB14 RAB18 RAB22A RAB27B RAB30 RAB3B RAB3C RAB3IL1 RAB3IP RAB5B RABGAP1 RABGEF1 RAD1 RAD50 RAD51AP1 RAD51B RALBP1 RALGPS2 RANBP1 RANBP6 RANGAP1 RAP2B RAP2C RAPH1 RASAL1 RASAL2 RASGRF2 RASGRP3 RAVER2 RBBP9 RBM12B RBM25 RBM28 RBM45 RBM47 RBM7 RC3H1 RCBTB1 RCCD1 RCHY1 RCN1 RDH12 RDX REEP3 REPS2 RFC3 RFFL RFTN1 RFX3 RFX4 RGMB RGP1 RGS5 RGS7BP RHBDF2 RHOJ RICTOR RILPL1 RIMBP2 RINL RMND5A RNASE9 RNASEH1 RNASEH2B RNF11 RNF125 RNF141 RNF144B RNF150 RNF168 RNF170 RNF182 RNF19B RNF216 RNF39 RNF4 RNF43 ROBO1 ROCK1 ROR1 RORA RPE RPF2 RPGRIP1L RPL22L1 RPL23A RPL37A RPP14 RPRD1A RPS23 RPS6KA3 RPS6KA6 RPS6KL1 RRAGD RRM2B RRN3 RRP8 RS1 RSBN1 RSF1 RSL1D1 RSPO1 RTKN2 RTN3 RUFY4 RUNX3 RUSC1 RWDD2A RWDD2B RWDD4 RXFP1 RYBP S100A7A SACK1F SAMD13 SAMD4A SAMD8 SAR1B SART1 SATB2 SCAF8 SCARB2 SCD SCEL SCML2 SCN1A SCN2B SCN3B SCN8A SCP2 SDC2 SDHC SEC14L5 SEC62 SEC63 SEL1L3 SEMA3A SEMA6A SENP1 SEPHS1 SEPTIN14 SEPTIN7 SERAC1 SERBP1 SERPIND1 SERTAD2 SESN1 SESTD1 SETBP1 SETD1B SETDB2 SF3B3 SFMBT2 SFTPA1 SGIP1 SGMS1 SGPL1 SH2B3 SH2D4A SH3BP2 SH3BP4 SH3GL2 SH3PXD2B SHANK2 SHC4 SHE SHISA6 SHISA9 SHOX SHOX2 SHPK SHROOM2 SIAE SIAH3 SIK1 SIK3 SIKE1 SIX4 SKA1 SKIL SKP2 SLA SLAIN1 SLBP SLC12A2 SLC16A2 SLC16A7 SLC17A8 SLC18A2 SLC1A1 SLC20A2 SLC22A23 SLC24A5 SLC25A1 SLC25A21 SLC25A25 SLC25A27 SLC28A3 SLC2A13 SLC30A7 SLC30A9 SLC31A1 SLC32A1 SLC35B4 SLC35C1 SLC35D1 SLC35G1 SLC38A2 SLC38A4 SLC39A10 SLC39A14 SLC41A2 SLC43A2 SLC44A1 SLC45A3 SLC48A1 SLC4A4 SLC5A12 SLC5A6 SLC6A1 SLC6A4 SLC7A11 SLC7A4 SLC9A1 SLC9A2 SLC9A7 SLCO1B3 SLCO3A1 SLCO4C1 SLFN5 SLIT3 SLITRK3 SLITRK4 SLITRK5 SMAD2 SMAD4 SMAD9 SMARCAD1 SMARCE1 SMC1A SMC2 SMCO1 SMG7 SMU1 SMYD1 SNAPC3 SNRNP48 SNTB2 SNX1 SNX27 SNX30 SOAT1 SOCS2 SOCS4 SORBS2 SORCS1 SORD SORL1 SORT1 SOS1 SOST SOX6 SOX9 SP6 SPA17 SPAG16 SPAM1 SPATA17 SPATA6 SPCS2 SPDYA SPESP1-NOX5 SPIN1 SPNS2 SPOCK2 SPOPL SPRED2 SPRTN SPRY3 SPTSSA SPTY2D1 SRFBP1 SRGAP1 SRPK1 SRPK2 SRR SRRT SRSF1 SRSF12 SRSF6 SS18L2 SSPN SSR1 SSX2IP ST3GAL3 ST8SIA2 ST8SIA6 STAM2 STARD13 STARD4 STARD5 STATH STC1 STEAP2 STEAP4 STIM1 STK35 STK38 STRADA STRBP STX16 STX6 STX7 STXBP4 STXBP5 STXBP6 STYX SUPT3H SUSD1 SUSD5 SV2B SYN1 SYNCRIP SYNPO2 SYPL2 SYT11 SYT14 SYT16 SYT17 SYT6 TAB1 TAB3 TACC1 TACSTD2 TAF15 TAF9B TANC2 TAOK1 TBC1D22A TBC1D23 TBC1D4 TBCA TBCK TBR1 TC2N TCEAL8 TCF21 TCF4 TCFL5 TCN1 TEAD1 TEF TENM1 TEP1 TERF2IP TET1 TET2 TEX261 TFAM TGFA TGFBR2 TGFBR3 TGIF2LY TGM4 THBS1 THBS2 THEMIS THRB THSD7A THUMPD3 TIA1 TIAM1 TICAM2 TICRR TIGIT TIMM8A TIPIN TJP1 TLK2 TLL1 TLR4 TM2D3 TM4SF18 TMBIM4 TMCC3 TMED10 TMEM108 TMEM117 TMEM123 TMEM130 TMEM132B TMEM132C TMEM132D TMEM135 TMEM154 TMEM182 TMEM184A TMEM221 TMEM229B TMEM248 TMEM255A TMEM33 TMEM64 TMPPE TMT1A TMX1 TNFAIP3 TNFRSF10A TNFRSF10B TNFRSF11A TNFRSF8 TNFSF10 TNFSF18 TNKS TNKS2 TNNI1 TNRC6B TNS1 TOLLIP TOR1AIP2 TPD52 TPK1 TPRG1 TPRG1L TPST2 TRAF3IP2 TRAF6 TRDMT1 TREM1 TRIM17 TRIM24 TRIM25 TRIM33 TRIM9 TRMT1L TRPC5 TRPS1 TRPV1 TSC1 TSGA10 TSHZ2 TSLIG3A TSPAN31 TSPAN5 TSPEAR TSPYL1 TSPYL4 TSSK1B TSTD2 TTC28 TTC29 TTC3 TTC31 TTC5 TTC9 TTLL7 TTPAL TUBGCP3 TULP4 TUSC3 TWSG1 TXLNA TXNL1 TXNL4A TYW5 UBA5 UBASH3B UBE2A UBE2B UBE2D2 UBE2G1 UBE2H UBE2L3 UBE2V1 UBE2V2 UBE2Z UBFD1 UBOX5 UBP1 UBTD2 UBXN10 UBXN2B UBXN7 UCHL5 UCP2 UFL1 UGDH UGGT1 UGT2B4 UGT3A1 UHMK1 UNC13D UNC5B UNC5C UPP2 UQCC6 UQCRB URB1 USP10 USP13 USP25 USP31 USP33 USP37 USP45 USP46 USP47 USP48 USP54 USP6NL USP9Y UTP23 UVRAG VAMP4 VAMP7 VAPB VASH1 VCF1 VCPIP1 VGLL3 VIL1 VIM VKORC1L1 VPS33A VPS35 VPS45 VPS53 VSIG10 WAC WASF3 WBP1L WDPCP WDR26 WDR33 WDR35 WDR6 WDR72 WDR77 WNK3 WNT2B WWTR1 XK XKR4 XPNPEP3 XPO5 XXYLT1 YAF2 YTHDC1 ZBTB11 ZBTB21 ZBTB37 ZBTB39 ZBTB40 ZBTB8B ZC2HC1C ZC3H10 ZC3H12B ZC3H12C ZC3H6 ZCCHC14 ZCCHC24 ZCCHC9 ZCRB1 ZDHHC15 ZDHHC20 ZDHHC22 ZDHHC23 ZDHHC24 ZFAND4 ZFHX3 ZFP2 ZFP3 ZFP36L1 ZFP42 ZFP69B ZFY ZFYVE16 ZIC3 ZIM3 ZKSCAN2 ZKSCAN4 ZKSCAN5 ZMAT3 ZMAT4 ZMYM2 ZMYM4 ZMYND11 ZNF10 ZNF101 ZNF107 ZNF124 ZNF134 ZNF143 ZNF148 ZNF155 ZNF17 ZNF19 ZNF200 ZNF207 ZNF223 ZNF227 ZNF23 ZNF230 ZNF235 ZNF25 ZNF250 ZNF254 ZNF263 ZNF264 ZNF267 ZNF28 ZNF284 ZNF286A ZNF304 ZNF33A ZNF33B ZNF37A ZNF420 ZNF423 ZNF425 ZNF426 ZNF431 ZNF436 ZNF444 ZNF460 ZNF462 ZNF468 ZNF470 ZNF471 ZNF473 ZNF480 ZNF500 ZNF502 ZNF507 ZNF510 ZNF512 ZNF514 ZNF518B ZNF547 ZNF548 ZNF555 ZNF561 ZNF562 ZNF564 ZNF566 ZNF569 ZNF570 ZNF576 ZNF578 ZNF585B ZNF587 ZNF609 ZNF611 ZNF615 ZNF627 ZNF641 ZNF654 ZNF660 ZNF664 ZNF697 ZNF701 ZNF704 ZNF716 ZNF763 ZNF770 ZNF772 ZNF773 ZNF787 ZNF800 ZNF805 ZNF808 ZNF81 ZNF813 ZNF816 ZNF83 ZNF844 ZNF845 ZNF85 ZNF853 ZNF860 ZSCAN31 ZXDB ZYG11B ZZZ3
Column: 41598_2025_27270_MOESM1_ESM.xlsx-S6_miR_Targets-Unnamed_75

Genes (1969): AASDHPPT ABAT ABCA12 ABHD14B ABHD15 ABHD2 ABHD5 ABI1 ACAA1 ACADL ACBD3 ACE2 ACER2 ACSL4 ACSL6 ACTBL2 ACTG2 ACVR1 ACVR2A ADAM10 ADAM19 ADAM22 ADAM23 ADAM28 ADAMTS18 ADAMTS5 ADAMTS6 ADAT2 ADCY9 ADD2 ADH1B ADIPOR2 ADNP AFF2 AFF3 AFF4 AGGF1 AGL AGMO AGPAT4 AGPAT5 AGPS AHI1 AIDA AIMP1 AKAP11 AKAP6 AKR1C2 AKR1D1 AKR7A2 ALDH16A1 ALDH1B1 ALDH6A1 ALDH7A1 ALG10 ALG10B ALG2 AMMECR1 AMZ1 ANAPC1 ANAPC16 ANGEL2 ANGPT2 ANGPTL2 ANK1 ANK2 ANKDD1B ANKEF1 ANKFY1 ANKH ANKRD22 ANKRD26 ANKRD28 ANKRD33 ANKRD34B ANKRD34C ANKRD46 ANKRD50 ANKS1A ANKS3 ANO3 ANO4 ANO5 ANTXR1 ANTXR2 ANXA11 ANXA8 ANXA8L1 AOX1 AP1G1 AP3B1 AP3D1 APEX2 APH1B APLF APOBEC3C APOBEC3F APPBP2 AQP1 AQP7 AR ARCN1 ARF1 ARFIP1 ARHGAP15 ARHGAP24 ARHGAP29 ARHGAP42 ARHGEF26 ARHGEF38 ARHGEF6 ARID3A ARIH1 ARIH2 ARK2C ARL17A ARL4C ARL5A ARL5B ARLN ARNT2 ARPC5 ARSB ARSD ARSG ARSJ ASB7 ASCL2 ASRGL1 ATE1 ATF1 ATF2 ATF3 ATF6 ATG10 ATG12 ATG14 ATOSA ATP11A ATP13A3 ATP1B1 ATP2B1 ATP2B2 ATP2B3 ATP6V0D2 ATP8A2 ATP9A ATRN ATRX ATXN1L ATXN7L3 AUTS2 AVL9 AXIN2 AZI2 AZIN1 B3GALNT1 B3GAT2 BACE1 BACE2 BACH1 BACH2 BAHD1 BCL2 BCL2L15 BCL2L2 BCL9 BEGAIN BEND3 BEND4 BHLHE41 BICC1 BID BIRC3 BKGD BLTP3A BMP2 BMP5 BMP7 BMPR2 BRCA1 BRCC3 BRI3BP BROX BRPF1 BRWD1 BRWD3 BTBD7 BTC BTLA BTN1A1 BTN2A2 BTNL9 C10orf90 C1D C1QL3 C1orf141 C1orf162 C1orf226 C1orf52 C22orf42 C2orf15 C2orf68 C2orf69 C2orf72 C3orf18 C4orf33 C5orf22 C5orf24 C8A C9 CA2 CACNA1D CADM1 CADM2 CADM4 CAGE1 CALB1 CALCOCO2 CALCRL CALHM2 CALN1 CAMK2N1 CAND1 CAP2 CAPZA1 CASD1 CAV1 CBL CBX2 CBX3 CBX5 CBX6 CCDC125 CCDC170 CCDC178 CCDC68 CCDC71L CCDC80 CCDC82 CCDC88A CCER1 CCNG2 CCNJ CCNT2 CCR9 CCSAP CD109 CD160 CD22 CD36 CD44 CD83 CDC25A CDC42EP3 CDC73 CDCA4 CDH11 CDH13 CDH19 CDH2 CDH5 CDH6 CDKN2AIP CDO1 CDRT4 CDS1 CDS2 CELF2 CELF3 CENPH CENPO CEP104 CEP128 CEP170 CEP350 CEP41 CEP68 CEP78 CEP89 CERS5 CES3 CFHR5 CFTR CGRRF1 CHAC1 CHD7 CHIC1 CHKA CHML CHN1 CHRFAM7A CHRM1 CHRNA7 CHRNB2 CHRNB4 CHST10 CHST11 CHST4 CHST9 CHTF8 CISD1 CKS2 CLASP1 CLCC1 CLCN4 CLEC1A CLEC4C CLEC4M CLEC5A CLIC5 CLIP2 CLOCK CLPX CLSTN2 CLVS1 CMC1 CMTM6 CNDP2 CNGB3 CNNM2 CNOT2 CNOT4 CNOT6 COA5 COG6 COL15A1 COL4A3 COL6A6 COLEC10 COPS8 COX16 COX20 CPLX2 CPM CPSF2 CRADD CRCP CREB3L2 CREB5 CREBL2 CREBRF CREBZF CRIM1 CRIPT CRTAP CSGALNACT1 CSGALNACT2 CSNK1G1 CSRNP3 CTC1 CTNND2 CTXN3 CUL3 CUX2 CXCL13 CYB5B CYCS CYLD CYP19A1 CYP24A1 CYP2C18 CYP4F2 CYP4F3 CYSTM1 DAAM1 DAB1 DACH1 DARS2 DAZ1 DCAF12 DCAF17 DCAF4L1 DCLK1 DCP2 DCUN1D1 DCX DDHD2 DDI1 DDI2 DDRGK1 DDX20 DDX3X DDX42 DDX52 DENND1C DENND2D DENND4A DENR DERA DGCR2 DHTKD1 DHX33 DHX36 DIO2 DIP2A DIP2B DKC1 DLG1 DLG3 DLGAP1 DLX4 DMBT1 DMRT2 DNAH3 DNAJB14 DNAJB4 DNAJC12 DNAJC15 DNM3 DNMBP DOCK1 DOCK5 DPH1 DPY19L3 DPYSL3 DR1 DRAM1 DRC11 DRP2 DSCC1 DSEL DSTYK DTL DTNA DUS4L DUSP14 DUSP18 DUSP3 DUSP9 DYNC1I1 DYNLL1 DYRK1A DYRK2 E2F8 EAF1 EARS2 EBF1 EDA EDAR EDN1 EEA1 EEIG2 EFCAB13 EFHB EFHC2 EGLN1 EHD3 EHHADH EID1 EIF1 EIF1AX EIF2AK2 EIF2AK3 EIF3F EIF4A1 EIF4E3 EIF4G2 EIF5A2 ELAVL3 ELF5 ELK1 ELK4 ELMOD2 ELN ELOVL6 EMB EMC2 EMC3 EML5 EMP1 ENDOV ENOX2 ENPEP ENPP4 ENTPD7 EPAS1 EPC2 EPHA4 EPHA7 EPM2A EPN1 EPOR EPS15 EPYC ERBB4 ERCC4 EREG ERI3 ERLIN2 ERP44 ESM1 ESRRG ESYT3 ETF1 ETS1 ETV3 EXOC6 EXOC6B EXOC8 EXOSC6 EXOSC9 EXT1 EYA1 EYA3 F3 F7 F8 F8A1 F8A2 F8A3 FAF2 FAIM2 FAM111B FAM133A FAM135B FAM13A FAM13B FAM149B1 FAM151B FAM167A FAM168B FAM171B FAM177A1 FAM199X FAM204A FAM20B FAM53C FAM78A FAM8A1 FANCF FAR1 FAXC FBXL20 FBXL3 FBXO28 FBXO3 FBXO32 FBXO33 FBXO40 FBXO41 FBXW8 FCHSD2 FCRL1 FCRL2 FCRL4 FDX1 FECH FEM1A FEM1B FER FERMT2 FGD3 FGD6 FGF14 FGF2 FGF23 FGF5 FGF7 FGFR1 FGL2 FHL2 FHL5 FIGN FKBP1A FKBP4 FKBP5 FKBP7 FKTN FLG2 FLI1 FLT1 FMN1 FNIP2 FOXA2 FOXD4L3 FOXD4L6 FOXJ2 FOXL1 FOXN3 FOXRED1 FRK FRMD3 FRMD6 FRS2 FSTL1 FSTL5 FTO FUT9 FYCO1 FZD5 FZD7 G2E3 G3BP1 GAB1 GABRB3 GABRQ GALNT15 GAS1 GAS7 GBP4 GBP6 GCFC2 GCLC GCLM GCSAML GDAP1 GDAP2 GDE1 GDF10 GDF11 GDF2 GDI2 GFRA2 GIGYF2 GIMAP8 GJA5 GKAP1 GLE1 GLIPR1 GLIPR1L1 GLIS3 GLP2R GLRB GLS2 GMCL1 GMFB GMNC GMPS GNA13 GNAL GNAO1 GNAQ GNRHR GOLGA1 GOLGA6L9 GOLIM4 GOLPH3L GOLT1B GPD1L GPLD1 GPM6B GPR12 GPR137C GPR139 GPR157 GPR161 GPR180 GPR26 GPR65 GPR85 GPRASP3 GRAMD1C GREM1 GRHL1 GRHL2 GRIA1 GRIA4 GRID1 GRID2 GRIN2A GRIN2B GRK5 GRK7 GRM1 GRPEL1 GSG1L GSK3B GSTM3 GSX1 GTF2H5 GTF2I GTPBP8 GUCY1A1 GYG2 GYS2 HAL HAPLN1 HAUS6 HBS1L HCCS HCN3 HDHD2 HECTD2 HECW2 HELLS HEPACAM HEPH HERC3 HHAT HHIP HHLA2 HIPK1 HJURP HK2 HLF HMG20A HMGB1 HMGB3 HNRNPA1 HNRNPA3 HOPX HOXB5 HOXC10 HOXD13 HRNR HS2ST1 HS3ST1 HS3ST3B1 HSBP1 HSDL1 HSPA12A HSPA9 HTR5A HTR7 HUS1 HYAL2 HYCC1 HYCC2 IARS2 ICA1L IDS IFFO2 IFIT5 IGF1R IGF2BP1 IKZF3 IKZF5 IL17RD IL20RA IL7 INIP INO80D INPP4B INSIG1 INSIG2 IP6K1 IPO5 IPO9 IQCK IRAK2 IRAK3 IRGQ IRS1 ISCA1 ISCA2 ISX ITCH ITGA1 ITGA5 ITGAV ITGB1BP1 ITGB3 ITGB6 ITGB8 ITIH6 ITPR1 ITSN1 IYD JAM2 JARID2 JMJD6 KANSL1L KANSL3 KAT2B KAZN KBTBD4 KCNA1 KCNA6 KCNAB1 KCNB1 KCNH8 KCNJ5 KCNK10 KCNQ3 KCNS3 KCTD1 KCTD14 KCTD7 KDM2A KDM5A KIAA0040 KIAA0513 KIAA0825 KIAA1217 KIAA1671 KIF11 KIF15 KIF1C KIF3A KIF6 KIT KLC1 KLF12 KLF3 KLF8 KLHDC10 KLHDC7B KLHL14 KLHL15 KLHL6 KLHL9 KLRC4 KMO KPNA4 KPNA5 KPNA6 KPNB1 KRR1 KRT20 KRT74 KRTAP19-1 KSR2 KTI12 LAMC3 LAMP2 LAMP3 LATS2 LAX1 LBH LCOR LDB2 LEF1 LEP LGR4 LHFPL2 LHFPL3 LHX6 LIFR LIG4 LILRA1 LIMS1 LIN54 LIN7A LIPA LIPG LIX1 LMBRD2 LMF1 LMNB2 LMO2 LNPEP LONP2 LONRF2 LPCAT1 LPGAT1 LPIN2 LPP LRFN5 LRIG1 LRP2BP LRP6 LRPAP1 LRRC15 LRRC8C LRRN1 LSS LTAP1 LUC7L2 LUM LUZP2 LYAR LYPD1 LYRM2 LYSMD3 LZTFL1 LZTR1 MACROD2 MAEA MAFK MAGEA1 MAGEA12 MAGEA2 MAGEA2B MAGEA3 MAGEA6 MAGI2 MALSU1 MALT1 MAML2 MAN1A1 MAN1A2 MAN2A2 MAP1B MAP3K1 MAP3K13 MAP3K2 MAP3K9 MAP9 MAPDA MAPK1 MAPK14 MAPK4 MAPK7 MARCKS MATCAP2 MATN2 MBNL2 MBNL3 MBOAT2 MC2R MCCC2 MCMDC2 MCTP1 MDGA1 MED22 MED4 MED9 MEF2C MEIS1 MEIS2 METAP1 METAP1D METAP2 METTL21A METTL25 METTL3 MEX3C MFAP1 MFN1 MGA MGARP MGAT4A MGAT5 MGME1 MIB1 MICALL1 MIER1 MIER3 MINPP1 MIS18A MITF MLANA MLEC MLLT3 MMD2 MMP16 MMP8 MMS22L MND1 MOB1B MOB3A MOB3B MOB4 MORF4L1 MPEG1 MPP4 MPZ MRPL19 MRPS14 MRPS18C MSH3 MSI2 MSN MSR1 MSRB1 MSTN MTCL3 MTF1 MTHFD2 MTMR3 MTMR9 MTNAP1 MTOR MTPAP MTPN MTR MUC4 MXI1 MYEOV MYH11 MYL2 MYO16 MYO3B MYO5B MYOCD N4BP1 N4BP3 NAALAD2 NAALADL2 NACC2 NAMPT NANP NAP1L1 NAPEPLD NARS2 NAT2 NAT8 NAV1 NBEAL1 NCALD NCAM1 NCAM2 NCAPG2 NCAPH NCKAP1 NCOA7 NDC80 NDFIP1 NDFIP2 NDUFA10 NDUFA5 NECAB1 NECAB2 NEGR1 NEK5 NEK7 NEO1 NF1 NF2 NFAT5 NFE2L3 NFIA NFIB NFYA NHLH2 NHLRC2 NHSL3 NID1 NIPAL1 NIPAL2 NIPBL NKAIN3 NKD1 NKX3-1 NLGN1 NLN NLRP9 NME6 NNMT NOL6 NOL9 NOS1AP NOTCH2 NOX5 NOXRED1 NPAT NPFFR1 NPR3 NPY2R NR2F2 NR5A2 NRG4 NRK NRM NRP2 NRXN1 NSL1 NT5C2 NT5DC1 NT5E NTN4 NTRK2 NUCKS1 NUDT21 NUDT4 NUP153 NUP160 NUP50 NUS1 NXPE3 OAS3 OCRL ODF2L OGN OLFML2B OMD ONECUT1 ONECUT2 OPA3 OPALIN OPCML OPHN1 OPRM1 ORC4 OSBPL3 OSBPL6 OTUD3 OTUD7A OXNAD1 P2RY13 PA2G4 PADI2 PAFAH1B2 PAICS PAIP2B PANX1 PAPOLG PAPPA2 PAQR3 PAQR5 PARK7 PARM1 PARP11 PARP14 PARVA PAWR PAX5 PAX8 PBX1 PBX3 PCBP1 PCBP2 PCDH17 PCDH19 PCDH9 PCDHA1 PCDHA10 PCDHA11 PCDHA12 PCDHA13 PCDHA2 PCDHA3 PCDHA4 PCDHA5 PCDHA6 PCDHA7 PCDHA8 PCDHA9 PCDHAC1 PCDHAC2 PCDHB11 PCDHB5 PCDHB7 PCK1 PCMTD1 PCSK5 PCSK6 PCTP PCYT1A PDAP1 PDCD6IP PDE1A PDE1C PDE2A PDE4D PDE8B PDGFC PDGFD PDGFRA PDGFRB PDP2 PDPK1 PEAK1 PEG3 PELI2 PERP PGAP1 PGM2L1 PGM5 PGPEP1 PGR PHC3 PHF13 PHF23 PHF6 PHF8 PHLDA1 PHLPP2 PHYHIPL PI15 PI4K2B PIAS2 PIGK PIGM PIGN PIK3AP1 PIK3C2A PIK3CA PIM1 PIP4K2A PIP5K1B PITPNC1 PITPNM1 PKDCC PKHD1L1 PKIA PKIG PKN2 PLA2G12A PLA2G4E PLAG1 PLAGL2 PLAT PLCB1 PLCB4 PLCXD1 PLCXD3 PLD1 PLEKHA3 PLEKHB2 PLEKHG2 PLEKHG7 PLEKHM2 PLEKHO2 PLXDC1 PML PMP2 POC1A POFUT4 POGLUT1 POLA1 POLH POLR1A POLR1B POLR2M POLR3A POLR3B POLR3E POMT1 POSTN POTEG POTEM POU2AF1 POU2F3 POU3F3 POU4F1 PPARA PPARGC1B PPAT PPEF2 PPM1E PPM1L PPP1R11 PPP1R12B PPP1R16B PPP1R3C PPP1R3E PPP1R3F PPP2CB PPP2R2B PPP2R3A PPTC7 PRELID2 PRELP PREP PREX2 PRICKLE2 PRKAA2 PRKACA PRKACB PRKAR1A PRKCE PRKCQ PRKG1 PRKX PRL PRLR PRMT7 PRND PROM1 PRPF18 PRR11 PRRG1 PRRG4 PSD3 PSEN1 PSIP1 PSMA5 PSMC4 PSMC6 PSMF1 PSORS1C2 PTAR1 PTCD3 PTCH1 PTER PTGER3 PTH PTPN1 PTPN11 PTPN4 PTPRA PTPRB PTPRD PTPRT PURB PXK PXN PYGO1 PYROXD1 QKI QRSL1 QSOX1 QTMAN RAB14 RAB18 RAB22A RAB27B RAB30 RAB3B RAB3C RAB3IL1 RAB3IP RAB5B RABGAP1 RABGEF1 RAD1 RAD50 RAD51AP1 RAD51B RALBP1 RALGPS2 RANBP1 RANBP6 RANGAP1 RAP2B RAP2C RAPH1 RASAL1 RASAL2 RASGRF2 RASGRP3 RAVER2 RBBP9 RBM12B RBM25 RBM28 RBM45 RBM47 RBM7 RC3H1 RCBTB1 RCCD1 RCHY1 RCN1 RDH12 RDX REEP3 REPS2 RFC3 RFFL RFTN1 RFX3 RFX4 RGMB RGP1 RGS5 RGS7BP RHBDF2 RHOJ RICTOR RILPL1 RIMBP2 RINL RMND5A RNASE9 RNASEH1 RNASEH2B RNF11 RNF125 RNF141 RNF144B RNF150 RNF168 RNF170 RNF182 RNF19B RNF216 RNF39 RNF4 RNF43 ROBO1 ROCK1 ROR1 RORA RPE RPF2 RPGRIP1L RPL22L1 RPL23A RPL37A RPP14 RPRD1A RPS23 RPS6KA3 RPS6KA6 RPS6KL1 RRAGD RRM2B RRN3 RRP8 RS1 RSBN1 RSF1 RSL1D1 RSPO1 RTKN2 RTN3 RUFY4 RUNX3 RUSC1 RWDD2A RWDD2B RWDD4 RXFP1 RYBP S100A7A SACK1F SAMD13 SAMD4A SAMD8 SAR1B SART1 SATB2 SCAF8 SCARB2 SCD SCEL SCML2 SCN1A SCN2B SCN3B SCN8A SCNM1 SCP2 SDC2 SDHC SEC14L5 SEC62 SEC63 SEL1L3 SEMA3A SEMA6A SENP1 SEPHS1 SEPTIN14 SEPTIN7 SERAC1 SERBP1 SERPIND1 SERTAD2 SESN1 SESTD1 SETBP1 SETD1B SETDB2 SF3B3 SFMBT2 SFTPA1 SGIP1 SGMS1 SGPL1 SH2B3 SH2D4A SH3BP2 SH3BP4 SH3GL2 SH3PXD2B SHANK2 SHC4 SHE SHISA6 SHISA9 SHOX SHOX2 SHPK SHROOM2 SIAE SIAH3 SIK1 SIK3 SIKE1 SIX4 SKA1 SKIL SKP2 SLA SLAIN1 SLBP SLC12A2 SLC16A2 SLC16A7 SLC17A8 SLC18A2 SLC1A1 SLC20A2 SLC22A23 SLC24A5 SLC25A1 SLC25A21 SLC25A25 SLC25A27 SLC28A3 SLC2A13 SLC30A7 SLC30A9 SLC31A1 SLC32A1 SLC35B4 SLC35C1 SLC35D1 SLC35G1 SLC38A2 SLC38A4 SLC39A10 SLC39A14 SLC41A2 SLC43A2 SLC44A1 SLC45A3 SLC48A1 SLC4A4 SLC5A12 SLC5A6 SLC6A1 SLC6A4 SLC7A11 SLC7A4 SLC9A1 SLC9A2 SLC9A7 SLCO1B3 SLCO3A1 SLCO4C1 SLFN5 SLIT3 SLITRK3 SLITRK4 SLITRK5 SMAD2 SMAD4 SMAD9 SMARCAD1 SMARCE1 SMC1A SMC2 SMCO1 SMG7 SMU1 SMYD1 SNAPC3 SNRNP48 SNTB2 SNX1 SNX27 SNX30 SOAT1 SOCS2 SOCS4 SORBS2 SORCS1 SORD SORL1 SORT1 SOS1 SOST SOX6 SOX9 SP6 SPA17 SPAG16 SPAM1 SPATA17 SPATA6 SPCS2 SPDYA SPIN1 SPNS2 SPOCK2 SPOPL SPRED2 SPRTN SPRY3 SPTSSA SPTY2D1 SRFBP1 SRGAP1 SRPK1 SRPK2 SRR SRRT SRSF1 SRSF12 SRSF6 SS18L2 SSPN SSR1 SSX2IP ST3GAL3 ST8SIA2 ST8SIA6 STAM2 STARD13 STARD4 STARD5 STATH STC1 STEAP2 STEAP4 STIM1 STK35 STK38 STRADA STRBP STX16 STX6 STX7 STXBP4 STXBP5 STXBP6 STYX SUPT3H SUSD1 SUSD5 SV2B SYN1 SYNCRIP SYNPO2 SYPL2 SYT11 SYT14 SYT16 SYT17 SYT6 TAB1 TAB3 TACC1 TACSTD2 TAF15 TAF9B TANC2 TAOK1 TBC1D22A TBC1D23 TBC1D4 TBCA TBCK TBR1 TC2N TCEAL8 TCF21 TCF4 TCFL5 TCN1 TEAD1 TEF TENM1 TEP1 TERF2IP TET1 TET2 TEX261 TFAM TGFA TGFBR2 TGFBR3 TGIF2LY TGM4 THBS1 THBS2 THEMIS THRB THSD7A THUMPD3 TIA1 TIAM1 TICAM2 TICRR TIGIT TIMM8A TIPIN TJP1 TLK2 TLL1 TLR4 TM2D3 TM4SF18 TMBIM4 TMCC3 TMED10 TMEM108 TMEM117 TMEM123 TMEM130 TMEM132B TMEM132C TMEM132D TMEM135 TMEM154 TMEM182 TMEM184A TMEM221 TMEM229B TMEM248 TMEM255A TMEM33 TMEM64 TMPPE TMT1A TMX1 TNFAIP3 TNFRSF10A TNFRSF10B TNFRSF11A TNFRSF8 TNFSF10 TNFSF18 TNKS TNKS2 TNNI1 TNRC6B TNS1 TOLLIP TOR1AIP2 TPD52 TPK1 TPRG1 TPRG1L TPST2 TRAF3IP2 TRAF6 TRDMT1 TREM1 TRIM17 TRIM24 TRIM25 TRIM33 TRIM9 TRMT1L TRPC5 TRPS1 TRPV1 TSC1 TSGA10 TSHZ2 TSLIG3A TSPAN31 TSPAN5 TSPEAR TSPYL1 TSPYL4 TSSK1B TSTD2 TTC28 TTC29 TTC3 TTC31 TTC5 TTC9 TTLL7 TTPAL TUBGCP3 TULP4 TUSC3 TWSG1 TXLNA TXNL1 TXNL4A TYW5 UBA5 UBASH3B UBE2A UBE2B UBE2D2 UBE2G1 UBE2H UBE2L3 UBE2V1 UBE2V2 UBE2Z UBFD1 UBOX5 UBP1 UBTD2 UBXN10 UBXN2B UBXN7 UCHL5 UCP2 UFL1 UGDH UGGT1 UGT2B4 UGT3A1 UHMK1 UNC13D UNC5B UNC5C UPP2 UQCC6 UQCRB URB1 USP10 USP13 USP25 USP31 USP33 USP37 USP45 USP46 USP47 USP48 USP54 USP6NL USP9Y UTP23 UVRAG VAMP4 VAMP7 VAPB VASH1 VCF1 VCPIP1 VGLL3 VIL1 VIM VKORC1L1 VPS33A VPS35 VPS45 VPS53 VSIG10 WAC WASF3 WBP1L WDPCP WDR26 WDR33 WDR35 WDR6 WDR72 WDR77 WNK3 WNT2B WWTR1 XK XKR4 XPNPEP3 XPO5 XXYLT1 YAF2 YTHDC1 ZBTB11 ZBTB21 ZBTB37 ZBTB39 ZBTB40 ZBTB8B ZC2HC1C ZC3H10 ZC3H12B ZC3H12C ZC3H6 ZCCHC14 ZCCHC24 ZCCHC9 ZCRB1 ZDHHC15 ZDHHC20 ZDHHC22 ZDHHC23 ZDHHC24 ZFAND4 ZFHX3 ZFP2 ZFP3 ZFP36L1 ZFP42 ZFP69B ZFY ZFYVE16 ZIC3 ZIM3 ZKSCAN2 ZKSCAN4 ZKSCAN5 ZMAT3 ZMAT4 ZMYM2 ZMYM4 ZMYND11 ZNF10 ZNF101 ZNF107 ZNF124 ZNF134 ZNF143 ZNF148 ZNF155 ZNF17 ZNF19 ZNF200 ZNF207 ZNF223 ZNF227 ZNF23 ZNF230 ZNF235 ZNF25 ZNF250 ZNF254 ZNF263 ZNF264 ZNF267 ZNF28 ZNF284 ZNF286A ZNF304 ZNF33A ZNF33B ZNF37A ZNF420 ZNF423 ZNF425 ZNF426 ZNF431 ZNF436 ZNF444 ZNF460 ZNF462 ZNF468 ZNF470 ZNF471 ZNF473 ZNF480 ZNF500 ZNF502 ZNF507 ZNF510 ZNF512 ZNF514 ZNF518B ZNF547 ZNF548 ZNF555 ZNF561 ZNF562 ZNF564 ZNF566 ZNF569 ZNF570 ZNF576 ZNF578 ZNF585B ZNF587 ZNF609 ZNF611 ZNF615 ZNF627 ZNF641 ZNF654 ZNF660 ZNF664 ZNF697 ZNF701 ZNF704 ZNF716 ZNF763 ZNF770 ZNF772 ZNF773 ZNF787 ZNF800 ZNF805 ZNF808 ZNF81 ZNF813 ZNF816 ZNF83 ZNF844 ZNF845 ZNF85 ZNF853 ZNF860 ZSCAN31 ZXDB ZYG11B ZZZ3
Column: 41598_2025_27270_MOESM1_ESM.xlsx-S6_miR_Targets-Unnamed_77

Paper: PMC12678406 (part 3 of 3)
